Paper: PMC4198703
Gene lists read by software from the paper's tables and supplementary files (Rummagene). Names were converted to human gene symbols, whatever the organism studied; row order is not kept.

Column: 12863_2014_Article_100.nxml--Unnamed_0
Caption: by individual QTL windows for feed efficiency traits ranged from 0.5% to 9.07% (Table **3**)  QTL regions associated with feed efficiency traits in Nelore cattle-MARCH3, ALDH7A1APOA2,, USP21, UFC1HRH4, ZNF521GDNFLIN7CDEPP1, TUBB3PTGS1DPH3CAMK2GADAM12CXADRMAP7, PEX7
Genes (5): PODXL2, RGR, PAEP, MMP12, RNF34
